Paper: PMC12679820
Source: Rummagene, which extracts columns of genes from supplementary tables. Genes are given as human symbols even where the study used another organism, and not in the table's order.

Column: ejh-69-4-4311.nxml-Table_1-Gene
Genes (10): GAPDH, SLC8A1, SLC8A2, STIM1, STIM2, TRPC1, TRPC3, TRPC4, TRPC5, TRPC6
